Paper: PMC10025218
Source: Rummagene, which extracts columns of genes from supplementary tables. Genes are given as human symbols even where the study used another organism, and not in the table's order.

Column: 12094_2022_3000_MOESM2_ESM.xls-tcga_uniCox-id
Caption: Supplementary file2 393 genes were selected from survival and expression data of TCGA as prognostic genes (XLS 65 KB)
Genes (391): SHOX2, TNNC1, CTSV, CACNA2D2, BUB1, SMAD9, ACKR1, EFCC1, RAP1GAP, CYP24A1, ABAT, ADAMTS12, F12, LAMC2, KHDRBS2, PDE10A, SLC7A5, PLK1, SERPINB5, NTSR1, C6, DIAPH3, CBX7, NID2, KLRG1, RACGAP1, RFTN1, WDR62, SEMA4A, RAMP3, ITGA9, GREM1, DPEP2, KCNF1, IL6R, SLC15A2, CD1A, DEPDC1, EXO1, NEIL3, OIP5, KIF4A, SEMA3A, ROS1, ATP8A1, COL4A3, SLC44A4, TENM3, EGLN3, ADAMTS2, KIF2C, CCL20, ORC1, NR3C2, ZNF750, PRKCB, UBE2C, COL6A1, CDC25A, TFAP2A, KRT81, GPR37, PLK4, SELENBP1, STAP1, SCAI, PXMP4, COL7A1, MIF, P2RY13, PTGDS, TROAP, CD22, RCAN2, HOXC6, TNNT1, CENPI, MMP14, LOX, UBE2S, TPM2, CDKL2, IL1A, SEC61G, NDNF, MKI67, PTHLH, PLA2G3, CPS1, SULF1, KIF18B, SCGB1A1, FJX1, SLC2A1, CLIC5, HOXD9, BMAL2, CDK1, C11orf16, PCDH7, GAPDH, CTSH, AURKB, POSTN, FCER1A, DRAM1, HS3ST2, FOSL1, RRM2, VCAN, ARHGEF4, CPA3, PKMYT1, CCNB1, SLC16A1, SERPINE1, INHA, GPR18, TMPRSS11E, LPL, CDCA3, ADAMTS8, PLEK2, IGF2BP3, TNS4, CYB5A, MS4A1, FBN2, CYP4B1, COL1A2, LOXL2, AGER, NCAPH, CTSG, STEAP1B, CXCL5, CCNA2, RAD54L, CYP2B6, SFTPB, LIMD1, FSCN1, FOXM1, CDH2, VIPR1, GTSE1, SFTPC, TSPAN32, LAMA1, PRRX1, CDT1, MTHFD2, NDC80, HJURP, SPAG5, CDCA8, TK1, SOX15, RHOF, SERPINA5, MT1X, CCNB2, PITX1, CHIT1, CRYM, PITPNC1, PLOD2, AQP3, ATP1B2, HMMR, C1orf116, RGS20, LMNB1, CENPA, GAL, IL11, CDC20, HSD17B6, NPC2, HIGD1B, INSL4, PRX, SNAI1, PRKCZ, RNASE1, UNC13B, MS4A2, ITGA5, MAD2L1, C2, FOLR1, GNMT, TMPRSS2, FLNC, SLC47A1, LAMP3, GJB3, KPNA2, SULT2B1, GDF10, CLSPN, PBK, ATP8B3, POPDC3, HTR1D, KRT6A, MAOA, RGS2, GREB1L, F2, CEP55, KIFC1, ERCC6L, LYPD3, PARM1, PRR11, CEBPA, ENPP1, CHRDL1, AQP4, MCM10, CD40LG, PDLIM7, LMO3, L1CAM, CLUL1, SFTPD, PLA2G1B, KIF14, RHOBTB2, MXRA5, ARL14, SPOCK1, MFSD12, GJA1, SYNE1, NUDT11, BUB1B, IGFBP3, MECOM, TMT1A, RAB3B, DNASE1L3, NEK2, HSPA2, CHAD, TUBB6, SKA1, FCN3, CDCA4, COL5A2, TOP2A, CDCP1, CDA, EPHX1, DKK1, CENPE, SMOX, TCL1A, PADI1, IL33, WIF1, TNFAIP6, SLC26A4, PHACTR1, CR2, SHCBP1, MAFK, TRIP13, SPAG8, NCAPG, TSPAN7, CHEK1, ADAM12, TRIM15, COL3A1, BIRC5, CHIA, ANGPTL4, TTK, IL1R2, RALGPS1, KLF15, CDC45, SPATA6L, INHBA, KCNQ1, OLFML2B, ADH1B, TMEM45A, STC2, CD207, NFIX, KYNU, GADD45A, GNG4, DACT1, SMO, RAD51AP1, CDC6, HOPX, AKAP12, ACOXL, COCH, P4HA1, ALDOA, DAPK2, PKP2, KRT14, BTG2, ESPL1, CD1B, B4GALNT1, FAM184A, HOXA1, CASS4, MELK, CDC25C, THBS2, KIF20A, TPX2, CA4, SERPINB7, GMPR, ELF5, ALOX15B, ARHGAP11A, MFAP5, ELOVL6, HLF, MDFI, COL5A1, SPHK1, CX3CR1, GPRIN2, STEAP1, PYGL, TYMS, CENPM, ATP8A2, EPHX2, DDIT4, MT2A, MMP1, DLGAP5, KIF23, LRFN4, PRC1, PIGR, C11orf21, GPD1, LDHA, SLCO4A1, GPR87, IGFBP1, GPD1L, KIF15, CD1C, CDKN3, SNAI2, KLK6, PLXNA2, STXBP1, PGC, CCNE1, GFPT2, KRT16, CD1E, COL11A1, ZNF682, DCSTAMP, PRDM16, TBX4, PFKP, GINS1, DLC1, ADM, ABCA3, LRP2BP, ENTREP1, MYBL2, ITGA8, ALDH6A1, COL1A1, PRSS3, STC1, AUNIP, GGTLC1, RAD51, SPC25, CFTR

Column: 12094_2022_3000_MOESM3_ESM.xls-TCGA_riskDiff-gene
Caption: Supplementary file3 91 DEGs were screened from 443 genes in the TCGA risk group (XLS 31 KB)
Genes (91): ABCC2, FOSL1, CDH3, GGTLC1, AQP5, CDA, FSCN1, ZNF750, CDC45, ABCA3, TCN1, LMO3, SFTPD, TMPRSS2, ARL14, CRLF1, TMPRSS11E, DLGAP5, GDF15, DKK1, LYPD3, SCNN1B, KIF23, TNNT1, MYBL2, RRM2, SFTPC, PARM1, TFF1, HOPX, MMP12, NCAPH, SCGB1A1, CTSH, CXCL5, CDCA8, CYP2B6, SLC22A3, AKR1B10, WIF1, CYP4B1, FOLR1, CEP55, TNNC1, CRYM, COL11A1, RNASE1, SERPINB5, LAMC2, GFRA3, SLC34A2, SLC47A1, IRX5, TNS4, PLOD2, FOXM1, C1orf116, TPX2, CACNA2D2, PIGR, KRT81, AQP3, PLA2G1B, C4BPA, SLC2A1, CYP24A1, CDC20, SCTR, SELENBP1, NDC80, PGC, CENPE, NKX2-1, C7, EPHX1, KRT16, KRT6A, MMP1, BMAL2, GJB3, EREG, ALOX15B, GPR87, STEAP1, MAD2L1, PITX1, CERS4, ADH1B, SFTPB, WFDC2, TMEM158
